Paper: PMC12559004
Source: Rummagene, which extracts columns of genes from supplementary tables. Genes are given as human symbols even where the study used another organism, and not in the table's order.

Column: 43018_2025_1018_MOESM2_ESM.xlsx-ST28-Unnamed_2
Genes (25): TRMT11 RBM10 CPNE7 SHF SPIRE1 EYA2 GPATCH8 TMEM147 STK11 TSG101 TTC14 ZBTB44 FN3K TVP23C BDH1 ZNF564 DAXX PRR12 MTARC1 BCL9 RHNO1 CRACD METTL3 GCN1 TESMIN

Column: 43018_2025_1018_MOESM3_ESM.xlsx-Fig_1-Unnamed_1
Genes (10): SFRP4 STK11 TP53 AXIN1 APC KRAS WIF1 CTNNB1 AMER1 RNF43

Column: 43018_2025_1018_MOESM3_ESM.xlsx-Fig_2d-Source_Data_Table_5_Gene_set_enrichment_analysis_in_on-therapy_vs_baseline_tumors_SBRT_arm_interferon_gamma_response_gene_set; 43018_2025_1018_MOESM3_ESM.xlsx-Fig_3f-Source_Data_Table_15_Gene_set_enrichment_analysis_in_on-therapy_vs_baseline_tumors_SBRT_arm_TMB_low_interferon_gamma_response_gene_set; 43018_2025_1018_MOESM3_ESM.xlsx-Fig_3g-Source_Data_Table_16_Gene_set_enrichment_analysis_in_on-therapy_vs_baseline_tumors_SBRT_arm_PD-L1_Null_interferon_gamma_response_gene_set; 43018_2025_1018_MOESM3_ESM.xlsx-Fig_3h-Source_Data_Table_17_Gene_set_enrichment_analysis_in_on-therapy_vs_baseline_tumors_SBRT_arm_Wnt_mutated_interferon_gamma_response_gene_set
Genes (196): SLAMF7 MVP NMI XAF1 PTGS2 RIPK2 RNF213 BPGM TNFAIP6 NCOA3 IRF9 MT2A NOD1 IFI27 IRF8 CD274 IL10RA IRF2 HLA-G DHX58 CMKLR1 PLSCR1 IFI30 HLA-DQA1 PDE4B IRF7 PSMA2 LAP3 AUTS2 HLA-DMA IL6 CASP7 MTHFD2 ICAM1 IFITM3 CCL5 STAT2 PTPN6 PSME1 IFITM2 CD40 NLRC5 MX1 CSF2RB PSMB2 DDX60 PSMA3 HLA-A TXNIP CFH PFKP GZMA CXCL11 C1R XCL1 TAPBP HIF1A GBP6 CASP8 CASP3 EIF4E3 PELI1 IL2RB CFB ST3GAL5 CD86 IFIT3 P2RY14 LGALS3BP IL15 NUP93 B2M OASL IFI44 IFIT1 LY6E USP18 SOCS1 RTP4 PTPN2 IL4R FGL2 ARL4A OAS3 CMTR1 LYSMD2 CXCL9 FPR1 CASP4 SP110 SAMD9L EPSTI1 PNP IFIH1 PSMB8 MYD88 OAS2 LCP2 TRIM14 APOL6 SOD2 BTG1 TNFAIP2 UBE2L6 GCH1 SECTM1 SPPL2A PSMB10 GBP4 GPR18 TRIM25 RNF31 ISOC1 CD38 BATF2 MX2 ZBP1 ZNFX1 STAT3 UPP1 ITGB7 BST2 IFI35 TNFAIP3 CCL7 RIPK1 IRF5 SLC25A28 IL18BP PNPT1 PTPN1 HLA-B OGFR PARP14 EIF2AK2 TRIM21 TRAFD1 NFKBIA SOCS3 CD74 FAS TNFSF10 CIITA CMPK2 SERPING1 PLA2G4A SRI PARP12 LATS2 IDO1 IRF4 ISG15 JAK2 CASP1 C1S FCGR1A TRIM26 KLRK1 IL7 SSPN SAMHD1 IFIT2 TDRD7 NAMPT BANK1 RAPGEF6 SELP PSME2 IRF1 RSAD2 CXCL10 TAP1 CDKN1A ADAR RBCK1 HLA-DRB1 IFI44L IL15RA PSMB9 VAMP8 STAT4 TOR1B VAMP5 ST8SIA4 PIM1 CD69 PML HERC6 HELZ2 ARID5B ISG20 CCL2 NFKB1 IFNAR2 VCAM1 STAT1

Column: 43018_2025_1018_MOESM3_ESM.xlsx-Fig_2e-Source_Data_Table_6_Gene_set_enrichment_analysis_in_on-therapy_vs_baseline_tumors_SBRT_arm_inflammatory_response_gene_set
Genes (197): GNAI3 F3 NAMPT SLC1A2 LDLR AHR CD48 RGS1 LPAR1 C5AR1 IFNAR1 RTP4 SLAMF1 ICOSLG CCL22 MMP14 CD69 RGS16 ITGB3 SPHK1 LAMP3 OLR1 RIPK2 IFITM1 LTA SLC7A2 PSEN1 LIF TIMP1 CSF3 IL4R IL1B DCBLD2 MSR1 TNFAIP6 NPFFR2 OSMR PTGER2 GP1BA ADRM1 PLAUR SLC28A2 CXCL11 SELL IL18RAP RAF1 KCNJ2 P2RX7 APLNR MEFV OPRK1 HIF1A IRF1 IL6 PDPN EMP3 P2RX4 HBEGF KCNMB2 TNFRSF9 IL15 EIF2AK2 STAB1 ICAM1 PTAFR CCL5 HPN SLC4A4 GCH1 PTPRE IFNGR2 CXCR6 TNFRSF1B SELE EBI3 MARCO PROK2 NMI MYC IL10 IL12B TNFSF10 IL1A AXL CHST2 SRI PIK3R5 SLC31A1 NMUR1 ACVR2A RASGRP1 CMKLR1 TPBG GPR183 CCRL2 CD40 CCL17 IL10RA GNA15 TAPBP CD70 IL7R LCP2 EDN1 TNFSF9 LY6E IL2RB TLR3 IRAK2 RELA FPR1 GPR132 TACR3 IL1R1 IL18 CXCL6 NOD2 ICAM4 OSM ADORA2B CCR7 SCN1B NFKBIA CCL7 CXCL9 ROS1 PVR CSF1 AQP9 CALCRL GPC3 MEP1A SERPINE1 ACVR1B NLRP3 NFKB1 CDKN1A PTGIR CCL2 SCARF1 SLC31A2 LCK TACR1 CD14 BTG2 BEST1 RHOG KIF1B MXD1 FFAR2 CCL20 SLC7A1 EREG BST2 PTGER4 CX3CL1 ABI1 TLR2 SEMA4D SLC11A2 CYBB HRH1 VIP ATP2C1 HAS2 PDE4B ADM SGMS2 ATP2A2 ITGB8 CD82 IRF7 TNFSF15 CXCL10 TLR1 NDP ATP2B1 ITGA5 BDKRB1 P2RY2 ABCA1 CD55 CCL24 FZD5 PCDH7 INHBA KLF6 C3AR1 RNF144B IL18R1 CSF3R GABBR1 CLEC5A IL15RA KCNA3 LYN MET

Column: 43018_2025_1018_MOESM3_ESM.xlsx-Fig_6b-Unnamed_2
Genes (8): TRMT11 TESMIN RBM10 TMEM147 STK11 TSG101 ZNF564 RHNO1

Column: 43018_2025_1018_MOESM3_ESM.xlsx-Fig_6c-Unnamed_2
Genes (5): TVP23C BCL9 GPATCH8 TTC14 BDH1

Column: 43018_2025_1018_MOESM3_ESM.xlsx-EDF_5a-Source_Data_Table_67_Gene_set_enrichment_analysis_in_on-therapy_vs_baseline_tumors_SBRT_arm_PD-L1_null_patients_Tertiary_Lymphoid_Structures_Geneset
Genes (16): IL33 CD4 MS4A1 CXCL13 MADCAM1 MKI67 SELL CD40 CXCR4 LTB CXCR5 CCL5 CCR7 CCL19 CDR2 AICDA
